Paper: PMC11898917
Gene lists read by software from the paper's tables and supplementary files (Rummagene). Names were converted to human gene symbols, whatever the organism studied; row order is not kept.

Column: cells-14-00377.nxml-Table_2-Gene
Genes (7): EGF EGFR FGF17 FGF8 FGF9 PDGFRA VEGFD
